Source: Rummagene, which extracts columns of genes from supplementary tables. Genes are given as human symbols even where the study used another organism, and not in the table's order.

Genes (15): APC, BLM, BRCA2, FANCA, FH, MLH1, PALB2, PDE11A, RAD50, RAD51B, RAD51D, SBDS, SLX4, TP53, VHL
Column: CAM4-12-18394-s003.xlsx-Sheet1-Unnamed_1; CAM4-12-18394-s003.xlsx-Sheet1-Unnamed_32
Caption: 1000 Genomes Project, and gnomAD, variant function computationally predicted by SIFT and PolyPhen2 (Table **S2**)  Table S2:  Click here for additional data file

Genes (66): ALK, APC, ATR, AXIN2, BAP1, BLM, BRCA2, CDC73, CDH1, CDKN1C, CHEK2, CYLD, DICER1, ELANE, ERCC3, ERCC4, ERCC5, FANCA, FANCD2, FANCM, FH, FLCN, GATA2, GEN1, MC1R, MITF, MLH1, MLH3, MRE11, MSH3, MSH6, MTUS1, MUTYH, NF1, NSD1, NTHL1, PALB2, PALLD, PDE11A, PDGFRA, PMS1, PMS2, POLE, PRSS1, PTCH1, PTCH2, RAD50, RAD51B, RAD51D, RET, RUNX1, SBDS, SDHA, SDHAF2, SDHD, SLX4, SOS1, TGFBR2, TP53, TP63, TSC2, USHBP1, VEGFA, VHL, WRN, WT1
Column: CAM4-12-18394-s002.xlsx-Germline_variants-gene
Caption: identified in the PGV carriers are illustrated in Figure 2 and listed in Table **S1**  Table S1:  Click here for additional data file

Genes (163): ACVR2A, ADGRB3, AKAP9, AKT1, ALB, ALK, ANGPT2, ANKRD11, APC, APOB, AR, ARID1B, ATR, BAP1, BCOR, BCORL1, BCR, BLM, BRAF, BRCA2, CARD11, CD276, CDC73, CHD7, CHUK, CIC, CREBBP, CTNNB1, DDR2, DICER1, DNMT1, DNMT3B, E2F3, EGFR, EGR3, EPHA2, EPHB1, ERBB2, ERBB3, ERF, EZR, F8, FANCD2, FAT3, FAT4, FCGR2A, FGFR1, FLT4, FOXO1, GAB2, GABRA6, GATA1, GLI1, GNAS, GRIN2A, GRM3, H3C11, HDAC4, HGF, HIF1A, HRAS, HSD17B3, HUWE1, IGF1R, IGF2R, IRS1, IRS2, ITGB2, KDM5A, KDM5C, KLF5, KLHL6, KMT2A, KMT2B, KMT2C, KMT2D, KMT2E, KNSTRN, KRAS, LATS1, LATS2, LTK, MACF1, MAML1, MAP3K1, MGA, MLH3, MPL, MRE11, MTOR, MYB, MYCN, NCOR1, NCOR2, NEK11, NF1, NFE2L3, NOTCH2, NOTCH4, NRG3, NSD1, P2RY8, PALB2, PDE4DIP, PIK3C2G, PIK3C3, PIK3CA, PIK3CG, POLD1, PPP2R1A, PRDM1, PRDM14, PREX2, PRKCG, PRKD1, PRKDC, PTCH1, PTK2, PTPRB, PTPRS, QKI, RAD51C, RAF1, RB1, RECQL, RELA, RGPD3, RIT1, RNF43, ROBO1, RPS6KA4, RPTOR, RRAGC, SBDS, SDHA, SETBP1, SF1, SF3B1, SH2B3, SLC4A1, SMAD2, SMAD4, SMAD7, SMARCA4, SMCHD1, SPTA1, STAT5B, TAP1, TCF7L2, TERT, TET2, TGFBR2, TLR4, TNFSF13B, TOP3A, TP53, TP53BP1, TP73, TPMT, TSHZ2, VEZF1, XIAP, ZFHX3
Column: CAM4-12-18394-s002.xlsx-Somatic_variants-gene
Caption: identified in the PGV carriers are illustrated in Figure 2 and listed in Table **S1**  Table S1:  Click here for additional data file

Paper: PMC10524041
